Paper: PMC10804601
Source: Rummagene, which extracts columns of genes from supplementary tables. Genes are given as human symbols even where the study used another organism, and not in the table's order.

Column: 12885_2024_11855_MOESM1_ESM.xlsx-DEGs-Gene
Genes (1235): AAAS, AAR2, ABCD3, ABHD11, ABI2, ABRAXAS1, ACACB, ACADM, ACAT2, ACER3, ACOT11, ACOT7, ACOT8, ACOX3, ACSM3, ACTA2, ACTL7B, ACTR10, ACTR3B, ADAP1, ADCK5, ADCY1, ADCY3, ADD3, ADGRL1, ADISSP, AFG1L, AFG2A, AGFG2, AHI1, AKAP11, AKAP17A, AKAP8, AKT1, AKTIP, ALDH16A1, ALG2, ALG6, ALG9, AMACR, AMDHD2, ANAPC2, ANK3, ANKH, ANKRD26, ANKRD28, ANKRD9, ANLN, ANO10, AP2A1, AP4M1, APOO, APPBP2, ARC, ARHGAP11A, ARHGAP26, ARHGAP45, ARHGEF12, ARHGEF39, ARID4B, ARL3, ARMC5, ARMC6, ARMC9, ARPP19, ARRB1, ARV1, ASB2, ASB6, ASB7, ASB9, ASF1B, ASL, ASPM, ASPSCR1, ATF3, ATG10, ATG5, ATP11B, ATP7B, ATP9B, ATPSCKMT, ATR, AUH, AURKA, B4GALNT1, B4GALT7, BACE1, BAD, BBIP1, BBS9, BCAP29, BCAS3, BCKDK, BDH2, BDKRB2, BIVM, BMI1, BOK, BORA, BRCA2, BRIX1, BTBD8, BTBD9, BUB1, BUB1B, BYSL, C12orf56, C14orf132, C14orf93, C15orf40, C17orf100, C17orf58, C18orf54, C1orf53, C2CD4C, C2orf81, C3orf52, C5orf63, C6orf89, C7orf25, C8orf82, C9orf152, CABLES2, CABYR, CALML4, CAMKK2, CAMLG, CAPN5, CARD18, CARD8, CARF, CARMIL1, CASP6, CBLC, CBR4, CBS, CBX2, CBX7, CBY2, CC2D2A, CCBE1, CCDC12, CCDC134, CCDC157, CCDC171, CCDC18, CCDC191, CCDC22, CCDC24, CCDC28A, CCDC61, CCDC90B, CCDC91, CCDC92, CCM2, CCNB1, CCNF, CCNL1, CCP110, CCSER2, CD274, CDC25C, CDC45, CDC7, CDCA3, CDCA7, CDCA7L, CDHR3, CDK19, CDK5, CDKL1, CDKL2, CDKN3, CEBPZOS, CENPE, CENPI, CENPK, CENPM, CENPN, CENPP, CENPU, CEP120, CEP126, CEP131, CEP162, CEP295, CEP55, CEP57, CEP57L1, CEP70, CEP89, CES2, CETN3, CFAP47, CFAP92, CFP, CHADL, CHAF1A, CHAF1B, CHD6, CHMP6, CHST12, CHTF18, CIP2A, CIT, CKAP2, CKAP2L, CKLF, CLEC20A, CLK3, CLMB, CMC1, CMC2, CNOT9, CNST, COG4, COG6, COIL, COMTD1, COPS2, COQ2, COQ4, COQ5, COQ7, CORO1A, CORO7, COX11, COX18, COX19, CPEB4, CPOX, CPSF2, CPSF3, CREBZF, CRIPT, CSRNP1, CSTPP1, CTDSPL, CTNNBIP1, CTPS1, CTPS2, CTSZ, CWC22, CYB5B, CYB5D2, CYP2D6, CYS1, D2HGDH, DALRD3, DARS1, DBNL, DCPH1, DDB2, DDX39B, DEPDC1, DEPDC1B, DEPDC4, DERA, DESI1, DET1, DHFR, DHFR2, DHRS3, DHRS7B, DHTKD1, DHX57, DIAPH3, DIXDC1, DLGAP5, DLK2, DLX4, DMAC2L, DMBX1, DNAAF10, DNAAF4, DNAH11, DNAI3, DNAJC13, DNAJC18, DNAJC19, DNAJC21, DNAJC5, DNASE1, DNTTIP2, DOCK1, DOCK9, DOHH, DOK1, DPCD, DPH6, DPM1, DPY30, DPYD, DRC9, DSCC1, DTD1, DTD2, DTNB, DTYMK, DUS1L, DVL2, DYM, DYNC2I2, DYNC2LI1, DYNLT1, DYNLT2B, DYRK1A, DZIP1, DZIP3, E2F1, E2F3, E2F6, E2F8, EAF1, ECHDC1, EDA, EHBP1L1, EHD3, EHHADH, EHMT1, EID3, EIPR1, ELP6, EMD, EME1, EML3, ENDOG, ENKD1, EPC1, EPHA2, EPN2, ERI3, ERICH1, ESCO2, ESM1, ESPL1, ESYT1, ETFDH, EVI5L, EWSR1, EXO1, EXOC7, EXOSC7, EXOSC8, EYA2, EZH2, FAABTP, FAAP100, FADS1, FAHD2A, FAM111A, FAM111B, FAM120B, FAM133B, FAM161A, FAM168B, FAM20C, FAM216A, FAM3A, FAM81A, FAM86B1, FAM8A1, FANCG, FANCI, FANCL, FARSB, FASTKD5, FAT2, FBXL17, FBXL4, FBXO22, FBXO24, FBXO36, FBXW9, FDPS, FDX1, FEM1A, FEM1B, FEZ1, FH, FHOD3, FIRRM, FKTN, FLYWCH2, FOCAD, FOS, FOSB, FOXL2NB, G3BP1, GABARAPL2, GABPB1, GADD45B, GALE, GALK1, GALNT18, GALT, GATB, GATD3, GEMIN2, GEN1, GGACT, GGCT, GGCX, GIN1, GINS1, GINS2, GINS4, GLA, GLI1, GLT8D1, GMPPB, GMPS, GOLM2, GPALPP1, GPATCH3, GPC2, GPHN, GPR137C, GPR153, GPR155, GPR161, GPRC5C, GPS1, GPSM2, GPT2, GRAMD1C, GRAMD4, GRK6, GRTP1, GRWD1, GSDMD, GSS, GTF2B, GTF2IRD1, GTSE1, GYG1, H1-0, H1-1, H1-3, H1-4, H1-5, H2AC13, H2AC20, H2BC21, H3C10, H3C15, H3C2, H3C7, H4C1, H4C13, H4C16, H4C2, H4C4, H4C5, HACE1, HACL2, HAGH, HAUS1, HAUS4, HAUS7, HDAC4, HDAC6, HDDC3, HDGFL2, HDHD2, HEBP1, HELLS, HGSNAT, HIC2, HIKESHI, HIP1, HLCS, HLTF, HMBS, HMGB3, HMMR, HNRNPA0, HNRNPD, HOGA1, HPF1, HS2ST1, HSD17B4, HSD17B7, HSPA12A, HSPE1, HUS1B, HYLS1, IER2, IFIT2, IFT122, IFT140, IFT172, IFT38, IFT80, IFT81, IFTAP, IGF2BP3, IGFLR1, IGSF9B, IKBIP, IL40, IMPACT, IMPDH2, INAFM1, INKA2, INPP4A, INPP5A, INPP5D, IQCE, IQCK, IQGAP3, IRAK1BP1, ISOC2, ITGA7, ITGB1, ITGB3BP, ITPR2, JHY, JMJD6, JMJD7, KATNAL1, KBTBD3, KBTBD8, KCTD1, KCTD11, KCTD17, KCTD21, KDM4D, KIAA0586, KIAA1328, KIAA1958, KIF14, KIF15, KIF18A, KIF20A, KIF20B, KIF24, KIF4A, KIF5C, KIFC1, KLHDC2, KLHDC3, KLHL11, KLHL15, KLHL23, KLHL24, KNL1, KNSTRN, KRABD3, KREMEN1, KTI12, L2HGDH, LACTB2, LAMA5, LANCL1, LARS1, LHFPL6, LIG1, LIPT2, LMNB1, LMTK1, LONP1, LPCAT2, LPCAT4, LRBA, LRRC20, LRRC27, LRRC34, LRRC45, LRRC46, LRRC61, LRRC73, LRTOMT, LSG1, LSM7, LTBP1, LTC4S, LUZP1, LYPLA1, LYPLAL1, LYRM9, LZTFL1, MACROH2A1, MACROH2A2, MAGOHB, MAP1LC3B, MAP2K2, MAP2K6, MAP3K6, MAPK11, MAPK9, MAPT, MARK4, MAVS, MAZ, MCEE, MED26, MED28, MEF2B, MEGF6, MELK, METTL5, MFAP1, MFF, MFN1, MFSD6, MGME1, MIB1, MIDN, MKI67, MKKS, MLF2, MLH1, MMAB, MMP28, MND1, MNS1, MOCOS, MOCS2, MORN2, MPC1, MPC2, MPG, MPHOSPH10, MPHOSPH9, MPI, MPP7, MPV17, MRE11, MROH1, MRPL19, MRPL2, MRPL28, MRPS30, MRPS6, MSH2, MSMO1, MTBP, MTHFD1, MTIF3, MVB12A, MVB12B, MVD, MVK, MXD3, MXD4, MYBL1, MYBL2, MYCBP, MYH10, MYL5, MYO19, NAA10, NAA11, NABP2, NADSYN1, NAE1, NANS, NAT14, NBAS, NBEAL1, NCAPD2, NCAPD3, NCAPG, NCAPG2, NCAPH2, NCKAP5, NCKIPSD, NDC80, NDRG3, NDUFAF2, NDUFS8, NECAB3, NEIL3, NELFE, NEMP2, NFX1, NFYA, NICN1, NIPSNAP1, NIPSNAP2, NIPSNAP3A, NIPSNAP3B, NMRAL1, NOM1, NOP56, NPEPL1, NPHP1, NPHP4, NR1D1, NR2E3, NRBP2, NRM, NSL1, NSMCE4A, NT5DC1, NTHL1, NTPCR, NUDT18, NUDT6, NUDT8, NUF2, NUP37, NUP58, NUP62CL, NUP88, NUP98, NUSAP1, NUTM2G, ODF2, OIP5, OMA1, OR2A7, ORMDL1, OSBPL5, OSCP1, OTUD4, OTULINL, OVGP1, PABPN1, PAFAH1B3, PAICS, PAIP2B, PAOX, PAQR4, PARD6G, PARPBP, PBK, PC, PCBD2, PCCA, PCDHGB2, PCDHGC4, PCED1A, PCED1B, PCK2, PCM1, PCMTD1, PCYT2, PDCD4, PDCD5, PDE6D, PDK2, PDRG1, PDS5B, PDSS2, PDZD7, PELI3, PER1, PER2, PEX10, PEX11G, PEX3, PEX7, PFDN2, PFKM, PFKP, PFN2, PFN4, PHAX, PHF12, PHF6, PHKA2, PHOSPHO2, PHTF2, PI4K2B, PIERCE2, PIF1, PIGK, PIGQ, PIGU, PIGX, PIGZ, PIH1D2, PIMREG, PITPNM3, PKMYT1, PKP3, PKP4, PLEKHA3, PLK4, PLSCR3, PLXNA1, PMAIP1, PMVK, PNKD, PNKP, PNPO, POC1A, POFUT1, POLA1, POLA2, POLD1, POLE2, POLH, POLQ, POLR1C, POLR2I, POP5, PPAN-P2RY11, PPOX, PPP1R7, PPP2CA, PPP2R2A, PPP2R3A, PPP2R3B, PPP4R3A, PPP6R2, PPTC7, PRADC1, PRC1, PREPL, PRIM1, PRKAA1, PRKACA, PRKACB, PRKAR1B, PRKRA, PRMT1, PRPF18, PRPF3, PRPF38B, PRPS1, PRPSAP1, PRR11, PRR13, PRR5, PRRG2, PSIP1, PSKH1, PSMA7, PSME3IP1, PSMG1, PSRC1, PTPRN2, PTRH1, PTTG1, PTTG2, PUSL1, PYCR3, PYGB, PYGL, QTGAL, R3HDM1, R3HDM2, RAB28, RAB36, RAB4B, RABGAP1L, RABL6, RAD51, RAD51AP1, RAD51B, RAD54L, RALGPS1, RAMAC, RANGRF, RAVER2, RB1, RBBP4, RBBP8NL, RBFA, RBL1, RBL2, RBM22, RBM39, RBM41, RCAN3, RCC1L, RCCD1, RCL1, RDM1, REEP4, RER1, RETREG2, REX1BD, RFC3, RFC4, RFNG, RFT1, RFXANK, RGS16, RGS19, RGS2, RHOBTB2, RIDA, RIOK2, RLF, RLN1, RMDN1, RMI2, RNASEH2A, RNASEH2B, RND3, RNF166, RNF181, RNF6, ROM1, RPE, RPGRIP1L, RPH3AL, RPL32, RPP30, RPS27, RPS3A, RRM1, RRM2, RRP7A, RSL1D1, RSRC2, RTEL1, RTN2, RTN4IP1, RUMY1, RUMY4, RUSF1, RUVBL1, RWDD2B, RWDD4, SAC3D1, SAMD1, SAMD15, SAP18, SAP30, SAPCD2, SARS2, SART1, SART3, SAT1, SBDS, SBF1, SBK1, SCAPER, SCLT1, SCLY, SCMH1, SCOC, SCRN2, SCRN3, SDE2, SDHAF3, SDSL, SEC22C, SEC62, SELENOO, SEMA4D, SENP6, SERGEF, SERPINB13, SETD1A, SF3B4, SFTPC, SFXN2, SFXN4, SFXN5, SGMS2, SGO1, SGO2, SH3BGR, SH3BP2, SH3GL3, SH3GLB2, SHMT1, SIGIRR, SIGMAR1, SIVA1, SKA1, SKA2, SKA3, SKIC3, SLC12A9, SLC16A10, SLC1A4, SLC25A10, SLC25A11, SLC25A21, SLC25A25, SLC25A27, SLC25A40, SLC25A42, SLC27A3, SLC27A4, SLC30A9, SLC35E2B, SLC35F6, SLC36A4, SLC37A4, SLC43A2, SLC45A3, SLC4A7, SLC5A3, SLC68A1, SLC6A15, SLX4IP, SLX9, SMARCA2, SMC2, SMC4, SMG6, SMIM13, SMIM45, SMIM7, SMNDC1, SNAI3, SNCAIP, SND1, SNF8, SNIP1, SNN, SNRPB2, SNX13, SNX14, SNX17, SNX33, SNX7, SORBS2, SPAG5, SPATA17, SPATA2, SPC24, SPC25, SPDEF, SPIDR, SPIRE2, SPRY2, SPRYD7, SPTLC2, SRD5A1, SRD5A2, SRGAP2B, SRPK1, SRRM1, SS18, SSBP1, SSBP4, ST6GALNAC2, STAP2, STEAP3, STK39, STN1, STOML1, STON1, STX10, STX7, STXBP4, STYXL1, SUN2, SUV39H2, SYK, SYNCRIP, SYNE3, SYNRG, SYT7, TAB1, TAF1D, TAF9B, TAFA3, TANGO6, TASOR, TATDN1, TBC1D1, TBC1D16, TBCD, TBCK, TBL3, TCAF1, TCF19, TCF7, TCF7L1, TDRKH, TECPR1, TEDC1, TENT4B, TEX261, TFAM, TFDP1, TFDP2, TFDP3, TFEB, TGFB1, THAP9, THBS3, THOP1, THSD4, THUMPD1, THYN1, TIMELESS, TIMMDC1, TMCO4, TMCO6, TMEM107, TMEM128, TMEM168, TMEM17, TMEM175, TMEM185B, TMEM187, TMEM218, TMEM223, TMEM237, TMEM250, TMEM270, TMEM60, TMEM65, TMEM67, TMEM69, TMIE, TMTC4, TMX3, TNFRSF10D, TNKS, TOP6BL, TOX2, TPD52L1, TPGS1, TRABD, TRADD, TRIB1, TRIOBP, TRIP13, TRIQK, TRMT10C, TRMT1L, TRMT5, TRMT61B, TRPC1, TRPT1, TSC1, TSNAXIP1, TSTD3P, TTC13, TTC7A, TTF2, TTLL1, TUBB3, TUBG1, TUBGCP4, TUBGCP5, TUT4, TVP23B, TXNRD2, TXNRD3, TYK2, UACA, UBA6, UBAC2, UBE2D4, UBE2T, UBE2V1, UCHL3, UCKL1, UGGT1, UNK, USP13, USP28, USP36, USP40, UTP3, VAC14, VANGL1, VASH1, VAV2, VCF2, VGF, VMAC, VPS29, VPS45, WASHC3, WDFY3, WDHD1, WDR13, WDR27, WDR31, WDR4, WDR41, WDR54, WDR7, WDR77, WNK1, WNT10A, WNT4, WWTR1, XIRP2, XRCC1, XYLB, YBEY, YJU2, YOD1, YRDC, ZBED3, ZBTB11, ZBTB24, ZBTB46, ZC2HC1A, ZCCHC3, ZCCHC7, ZCRB1, ZDHHC12, ZDHHC16, ZFAND2B, ZFAT, ZGRF1, ZHX3, ZNF121, ZNF143, ZNF19, ZNF207, ZNF227, ZNF25, ZNF263, ZNF267, ZNF3, ZNF317, ZNF35, ZNF394, ZNF408, ZNF414, ZNF524, ZNF550, ZNF575, ZNF592, ZNF622, ZNF655, ZNF668, ZNF688, ZNF721, ZNF76, ZNF830, ZNF837, ZNF839, ZNF846, ZNRF1, ZRANB3, ZSCAN5A
